Paper: PMC12638863
Gene lists read by software from the paper's tables and supplementary files (Rummagene). Names were converted to human gene symbols, whatever the organism studied; row order is not kept.

Column: 41598_2025_Article_2807.nxml-Table_1-Glycolytic_genes
Genes (12): TPI1 PGK1 NDUFA10 PKM HK2 COX11 ATP6V1H NDUFA5 SLC2A1 IDH1 ALDOC ENO1
